Paper: PMC6957175
Source: Rummagene, which extracts columns of genes from supplementary tables. Genes are given as human symbols even where the study used another organism, and not in the table's order.

Column: pone.0227507.s004.xlsx-DE_genes_edgeR-gene_id
Caption: lists of DEGs from edgeR and DESeq2 analysis, and their intersection, are provided in **S4 Table**  Complete list of DEGs and associated testing variables found in edgeR and DESeq2 analysis.(XLSX)  Click here for additional data file
Genes (30): ALDH1A1, ALOX15, BGN, BMPR1B, BRINP1, CCDC42, CFB, CHN1, CPB2, GATA2, GCSAML, GZMB, HPGD, IL5RA, JAM2, KLF17, LIF, LRG1, MARCO, MCF2L, MS4A2, PER1, POMC, SACK1F, SCD, SLC6A4, SLC7A8, SPATA21, THBS2, XIRP1

Column: pone.0227507.s004.xlsx-DE_genes_DESeq2-gene_id
Genes (79): ADAM22, ADGRA1, ALDH1A1, ALG8, ALOX15, ANKRD1, APMAP, ARHGAP23, ARHGEF10, ARL14, ARMCX2, ATP10D, B3GNT5, BBIP1, BCORL1, BGN, BMPR1B, BOLA3, BRINP1, CC2D1A, CCDC163, CCSAP, CD6, CD70, CHI3L2, CHN1, CIAO3, COL27A1, CPB2, CRB1, CYB561, CYB5R5, CYSLTR2, DYRK3, EXOG, FHL2, GATA2, GCSAML, GNL3L, GPR156, GRWD1, GZMB, HES2, HOMEZ, HPGD, IDI1, IGSF9B, IL5RA, IRAK4, KIAA0753, KIF16B, KLF17, KLHL32, L2HGDH, LIF, MAN1C1, MARCO, MCF2L, MED20, MIXL1, MS4A2, MSMO1, MYCBPAP, PABPC1L, PER1, PIK3R5, PLEKHG1, POMC, PSMB11, RNF38, SLC25A51, SLC7A8, SPATA21, TP53BP2, TRPC1, TTC3, UBAP2L, VSIG10L, WDR35

Column: pone.0227507.s003.xlsx-Sheet1-Gene_Symbol
Caption: Primers were developed with the online tool Primer-BLAST and sequences can be found in **S3 Table**  DEGs and reference genes selected for RT-qPCR, containing forward and reverse primers and product length.(XLSX)  Click here for additional data file
Genes (6): ALOX15, DDX31, GATA2, HPGD, IL5RA, UBE2Q1
